Source: Rummagene, which extracts columns of genes from supplementary tables. Genes are given as human symbols even where the study used another organism, and not in the table's order.

Genes (10): DLST, FBP1, ADH1B, ACSL1, GPD1, ENO1, ACOT7, PGK1, OGDH, MDH2
Column: msb201311-s7.xlsx-Regulated_genes-Unnamed_14
Caption: Supplementary File 7Transcription factor analysis

Paper: PMC3693829
